Paper: PMC12696501
Gene lists read by software from the paper's tables and supplementary files (Rummagene). Names were converted to human gene symbols, whatever the organism studied; row order is not kept.

Column: mmc2.xlsx-TableS1-Table_S1_List_of_all_curated_gene_with_their_corresponding_annotations
Genes (665): AASS, ABCA4, ABCC6, ABHD12, ACBD5, ACO2, ADAM9, ADAMTS18, ADGRA3, ADGRV1, ADIPOR1, AFF4, AFG3L2, AGBL5, AGXT, AHDC1, AHI1, AHR, AIFM1, AIPL1, AIRE, ALDH3A2, ALG3, ALMS1, ALPK1, AMACR, AMPD2, ANKRD17, ANTXR1, AP3B1, AP3B2, AP3D1, AP5B1, AP5M1, AP5Z1, APOB, ARHGEF18, ARL13B, ARL2, ARL2BP, ARL3, ARL6, ARMC9, ARSG, ASIC5, ASNS, ASRGL1, ATAD3A, ATF6, ATG7, ATIC, ATOH7, ATP1A3, ATP6V1A, ATXN1, ATXN2, ATXN7, AUH, B3GALNT2, BBIP1, BBS1, BBS10, BBS12, BBS2, BBS4, BBS5, BBS7, BBS9, BEST1, BLOC1S1, BLOC1S3, BLOC1S5, BLOC1S6, BMP4, BOLA3, BRAF, BRAT1, BTD, C19orf12, C19orf44, C1QTNF5, C2CD3, CA4, CABP4, CACNA1F, CACNA2D4, CAPN5, CASP2, CAV1, CC2D2A, CCDC88A, CCT2, CCZ1B, CDC42, CDH23, CDH3, CDHR1, CENPF, CEP104, CEP162, CEP164, CEP19, CEP250, CEP290, CEP41, CEP78, CEP83, CERKL, CFAP20, CFAP410, CFAP418, CFH, CHD7, CHM, CIB2, CISD2, CLCC1, CLCN2, CLCN3, CLCN7, CLEC3B, CLN3, CLN5, CLN6, CLN8, CLRN1, CNGA1, CNGA3, CNGB1, CNGB3, CNNM4, COG4, COL11A1, COL18A1, COL2A1, COL4A1, COL4A4, COL4A5, COL9A1, COL9A2, COL9A3, COQ2, COQ4, COQ5, COQ8A, COQ8B, CPLANE1, CRB1, CRB2, CRIPT, CROCC, CRX, CSPP1, CTC1, CTNNA1, CTNNB1, CTNND1, CTNS, CTSD, CWC27, CYFIP2, CYP2R1, CYP2U1, CYP4V2, CYP7B1, DAG1, DCT, DDHD2, DEPDC5, DHDDS, DHX16, DHX32, DHX38, DIAPH1, DLD, DMD, DNAJC19, DNAJC30, DNM1, DNM1L, DNMT3A, DPM1, DPYD, DRAM2, DSCAML1, DTHD1, DTNBP1, DYNC2H1, DYNC2I2, EDNRB, EFEMP1, EIF2B4, ELOVL1, ELOVL4, ELP2, EMC1, EMC3, ENSA, EP300, EPG5, EPRS1, ERCC3, ERCC6, ERCC8, ESPN, ESRRB, EXOC2, EXOSC2, EXOSC3, EYS, FA2H, FAM161A, FASTKD2, FBLN5, FBN2, FCSK, FDFT1, FDX2, FDXR, FH, FLVCR1, FOXI2, FRMD7, FSCN2, FUT5, FZD4, GABBR1, GABRA1, GARIN4, GATA3, GATAD2B, GDF3, GDF6, GET4, GJA1, GJC2, GLB1, GLI2, GLYCTK, GNAT1, GNAT2, GNB1, GNB3, GNPTG, GPAA1, GPATCH11, GPR143, GPR179, GPR45, GRK1, GRM6, GRN, GTPBP2, GUCA1A, GUCA1B, GUCY2D, HADHA, HARS1, HBS1L, HESX1, HGSNAT, HIBCH, HIKESHI, HK1, HKDC1, HMX1, HPS1, HPS3, HPS4, HPS5, HPS6, HSD17B10, HSD17B4, HSPD1, IARS2, IBA57, IDH3A, IDH3B, IDH3G, IDUA, IFT140, IFT172, IFT27, IFT38, IFT43, IFT52, IFT54, IFT56, IFT74, IFT81, IGFBP7, IKBKG, IMPDH1, IMPG1, IMPG2, INPP5E, INTS11, INTS8, INVS, IQCB1, IRX5, IRX6, ISCA2, ITIH2, ITM2B, JAG1, KCNJ13, KCNV2, KCTD7, KIAA0586, KIAA0753, KIAA1549, KIF11, KIF14, KIF1A, KIF3B, KIF5A, KIF7, KIZ, KLC2, KLHL7, LAMA1, LAMB1, LAMB2, LAMP2, LCA5, LETM1, LHX2, LIG3, LOXL3, LRAT, LRIT3, LRMDA, LRP2, LRP5, LRRC32, LRRC8C, LRRTM4, LTBP1, LYST, LZTFL1, MAB21L2, MACF1, MAG, MAK, MAN2B1, MAPKAPK3, MCAT, MCOLN1, MDH2, MECR, MED12, MERTK, MFF, MFN2, MFRP, MFSD8, MIEF1, MITF, MKKS, MKS1, MMACHC, MMUT, MPDZ, MPLKIP, MPZ, MSTO1, MT-ATP6, MT-CO1, MT-CO2, MT-CO3, MT-CYB, MT-ND1, MT-ND2, MT-ND3, MT-ND4, MT-ND4L, MT-ND5, MT-ND6, MTO1, MTPAP, MTRFR, MTSS2, MVK, MYO6, MYO7A, NAALADL1, NADK2, NARS2, NBAS, NDP, NDRG4, NDUFA12, NDUFA9, NDUFAF2, NDUFAF3, NDUFAF4, NDUFS1, NDUFS2, NEK1, NEK2, NEU1, NEUROD1, NFU1, NGLY1, NMNAT1, NOTCH2NLC, NPHP1, NPHP3, NPHP4, NR2E3, NR2F1, NRCAM, NRL, NSD1, NUMB, NUS1, NYX, OAT, OCA2, OFD1, OPA1, OPA3, OPN1LW, OPN1MW, OPN1SW, OR2W3, OSTM1, OTOGL, OTX2, P3H2, P4HTM, PAK2, PANK2, PARS2, PAX2, PAX6, PCARE, PCCB, PCDH15, PCLO, PCYT1A, PDE6A, PDE6B, PDE6C, PDE6D, PDE6G, PDE6H, PDSS1, PDXK, PDZD7, PEX1, PEX2, PEX6, PEX7, PGK1, PHYH, PIGT, PIK3R4, PISD, PITPNM3, PLA2G5, PLD4, PLK4, PMM2, PMPCB, PNPLA6, PNPT1, POC1A, POC1B, POC5, PODNL1, POGZ, POLG, POLR1A, POMGNT1, POMT1, POMZP3, PPP1CB, PPP1R21, PPT1, PRCD, PRDX1, PROM1, PROS1, PRPF3, PRPF31, PRPF4, PRPF6, PRPF8, PRPH2, PRPS1, PRR12, PRTFDC1, PRUNE1, PTCD3, PTPN11, PTPN23, PUF60, PYGM, RAB28, RAB3GAP1, RAX2, RBP3, RBP4, RBSN, RCBTB1, RD3, RDH11, RDH12, RDH5, REEP6, RERE, RGR, RGS9, RGS9BP, RHO, RIMS1, RIMS2, RLBP1, RNF170, ROM1, RP1, RP1L1, RP2, RP9, RPE65, RPGR, RPGRIP1, RPGRIP1L, RPIA, RRAGC, RRM2B, RS1, RTN4IP1, SACS, SAG, SAMD11, SAMD7, SCAPER, SCLT1, SCN2A, SDCCAG8, SDHA, SDHB, SEC31A, SELENOI, SEMA4A, SERAC1, SGSH, SHH, SIX6, SLC19A2, SLC19A3, SLC24A1, SLC24A5, SLC25A19, SLC25A46, SLC35A2, SLC37A3, SLC38A3, SLC38A8, SLC39A12, SLC44A1, SLC45A2, SLC4A7, SLC52A2, SLC66A1, SLC6A6, SLC6A9, SLC7A14, SNF8, SNRNP200, SNX10, SNX31, SOX2, SPATA7, SPECC1L, SPG11, SPG7, SPP2, SPTLC1, SRD5A3, SSBP1, ST3GAL5, STAMBP, STN1, STT3B, STX3, SUMF1, SYTL4, TBC1D2B, TBC1D32, TBCE, TEAD1, TFG, THG1L, THRB, TIMM8A, TIMP3, TINF2, TLCD3B, TMED7, TMEM107, TMEM126A, TMEM138, TMEM216, TMEM218, TMEM222, TMEM231, TMEM237, TMEM63A, TMEM67, TOPORS, TPP1, TRAPPC12, TREX1, TRIM32, TRIT1, TRNT1, TRPM1, TSFM, TSPAN12, TTC21B, TTC8, TTLL5, TTPA, TUB, TUBB4B, TUBGCP4, TUBGCP6, TULP1, TXN2, TYR, TYRP1, UBAP1L, UBE3A, UCHL1, UGP2, UNC119, USH1C, USH1G, USH2A, USP45, VCAN, VPS13B, VPS41, VPS4A, VWA8, WARS2, WASF3, WDPCP, WDR19, WFS1, WHRN, YARS1, YME1L1, ZFYVE26, ZIC1, ZNF408, ZNF423, ZNF513, ZNHIT3, ZPR1, ZSWIM6
